Source: Rummagene, which extracts columns of genes from supplementary tables. Genes are given as human symbols even where the study used another organism, and not in the table's order.

Genes (48): PSMC1, TAF8, CDC42, DNAI7, TICRR, CDC23, POLR3K, POLR2J, CDC16, SNU13, DHX15, SEPTIN7, RPN2, RRN3, BNIP1, PGK1, PSMC2, PAK1IP1, HSPE1, CDC5L, ABCE1, AURKB, PSMD14, NTSR2, EXOSC7, ANAPC5, NOP9, CDC27, EXOC7, RPS2, RPS13, USE1, TPI1, DKC1, STK3, NAT2, URB2, VSX2, EIF1, ALG2, ZNF787, RPS20, SUPT16H, SUMO1, ANAPC11, WBP1, APC2, CDC20
Column: 41559_2023_2029_MOESM3_ESM.xlsx-Table_S1-Unnamed_1; 41559_2023_2029_MOESM3_ESM.xlsx-Table_S5-Unnamed_1
Caption: significantly different between different species (chi-square test, n = 340, P = 2.2 × 10−**5**)  Supplementary Tables 1–9

Genes (34): ALG2, TPI1, PAK1IP1, HSPE1, PSMD14, SUPT16H, ABCE1, TICRR, PGK1, DKC1, CDC42, AURKB, RPS20, NOP9, DNAI7, NAT2, RRN3, PSMC2, SNU13, RPN2, EXOSC7, POLR2J, WBP1, PSMC1, RPS2, STK3, SEPTIN7, EXOC7, POLR3K, RPS13, URB2, EIF1, USE1, SUMO1
Column: 41559_2023_2029_MOESM3_ESM.xlsx-Table_S4-Supplementary_Table_4_Growth_rates_in_rich_medium_of_the_cells_carrying_a_Tet-Scer_copy_or_orthologs_of_essential_genes; 41559_2023_2029_MOESM3_ESM.xlsx-Table_S4-Unnamed_7
Caption: significantly different between different species (chi-square test, n = 340, P = 2.2 × 10−**5**)  Supplementary Tables 1–9

Genes (5): TAF10, ZNF787, ANAPC5, NTSR2, ANAPC11
Column: 41559_2023_2029_MOESM3_ESM.xlsx-Table_S7-Unnamed_3
Caption: significantly different between different species (chi-square test, n = 340, P = 2.2 × 10−**5**)  Supplementary Tables 1–9

Paper: PMC10172115
